Paper: PMC6337482
Gene lists read by software from the paper's tables and supplementary files (Rummagene). Names were converted to human gene symbols, whatever the organism studied; row order is not kept.

Column: ijms-20-00007.nxml--Symbol
Caption: proteins that were significantly altered after spaceflight in the white (Table 1) and gray (**Table 2**)  Spaceflight induced alterations to the proteomic profile in the gray matterQDPRDNM3ACAT1DNAJC5SH3GL2RAP1GDS1DNM1LCNPYWHAEACTN1ATP6V0A1IMMTNEFLENO2STX1AUQCRBSEC22B
Genes (17): NEFL, QDPR, STX1A, IMMT, UQCRB, ENO2, ACAT1, SH3GL2, ATP6V0A1, DNM1L, CNP, DNAJC5, SEC22B, YWHAE, DNM3, RAP1GDS1, ACTN1
